Paper: PMC4592449
Gene lists read by software from the paper's tables and supplementary files (Rummagene). Names were converted to human gene symbols, whatever the organism studied; row order is not kept.

Column: v1.xml-Table_2-Network_hub_TF_gene
Genes (14): HOXB2, HOXB3, HOXB5, HOXB6, HOXB7, HOXD1, HOXD10, HOXD3, MYC, NFE2L1, NR2F6, SHOX2, SP2, TBX21
